Source: Rummagene, which extracts columns of genes from supplementary tables. Genes are given as human symbols even where the study used another organism, and not in the table's order.

Genes (19): ZHX3, FKBP5, GGT5, PER1, MXRA5, NEDD9, RPS6KA2, TMEM200A, FSTL3, RASL12, AOX1, TNFRSF21, ITGA10, COL8A1, PTK2B, LTBP2, FAM107A, PHLDA1, TRNP1
Column: iovs-67-2-13.nxml-Table_2-Unnamed_0

Genes (20): SAMHD1, GALNT15, AOX1, ITGA11, APOD, TSC22D3, GLUL, OTULINL, GPM6B, COL15A1, ANGPTL1, CORIN, CLSTN2, FAM107A, AFAP1L1, SFRP4, FKBP5, RASL11B, ANKRD1, GPX3
Column: iovs-67-2-13.nxml-Table_3-Unnamed_0

Genes (818): PDPR, AFAP1L1, TBXAS1, MYRIP, LUM, DENND2B, ARHGAP20, HSPA1A, TMPO, CNTN1, NR2F2, TMEM130, ARHGAP6, BMPR2, RAPGEF1, BGN, ZNF423, MICAL2, MET, OGN, GPER1, LMX1B, UBA6, NAMPT, SAMD5, ADGRE5, MORF4L2, BZW2, IMPA2, PIK3R3, CAP2, NFE2L1, MXRA5, KIF4A, EXOC6, LMOD1, HHAT, AKR1C3, TMEM70, SLC22A23, HMCN1, PDZRN4, SEMA3A, DLGAP5, PKIG, MEF2C, SERPINE1, SERPINH1, DRC3, STC2, PRSS35, EXPH5, KLF9, GOLM1, PDE5A, ALCAM, TNS2, PRPS1, WWTR1, PLCB4, UBAP2, SLC44A1, PLEKHO1, ETNPPL, MXI1, TMEM229B, FRAS1, CFH, ENTPD6, FOXC1, MAST2, COL11A1, GALNT5, SEMA3B, MIOS, HSPB7, ALDH4A1, CCND1, LIMK2, RGS5, ITPK1, C1orf21, IL34, UCP2, SLC4A7, GLRX, CHEK2, THY1, KCNK3, ALX4, CKB, HDAC7, AHCYL1, AHRR, IER3IP1, CPED1, SCN9A, CRISPLD2, IRAK1, ITSN1, INPP4A, MCAM, ARL1, MEF2A, ASPN, SPATA13, PPME1, IL17RD, NR3C1, SRPX2, ANOS1, SEC14L2, IRF2BPL, LRIG3, ADK, ARL6IP1, SYNE2, GAP43, TMEM178A, ITGB4, IP6K3, POU2F2, F3, ELOVL2, CMTM3, B3GALNT1, TENT5B, GGT5, ADAMTSL4, SMIM14, SFRP4, PYGL, AHNAK2, MFSD2A, ARL4C, TWSG1, KCNK6, CIT, GORASP1, CBS, EXTL2, PDE1A, ELOVL6, LAMA4, PPP3R1, CAB39, CSGALNACT1, MAP1B, PTMS, WBP1L, DOK6, RIN2, CELF2, MCHR1, NBPF1, PITPNM2, FILIP1L, DDIT4, INPP5A, YEATS2, GNG2, COL12A1, VIM, MFAP4, ZHX1, HEG1, MROH1, CDIN1, PIK3R1, PLCE1, IFNGR2, TAF4B, SINHCAF, GDF15, CEP126, SLC12A2, SDC2, PLK2, NPR3, SNX21, ACLY, ABHD3, PGM2L1, KITLG, RNF152, DUSP10, RNF144A, SETBP1, PIGH, ZCCHC24, SLIT2, MBOAT2, CNN3, UGP2, KLF13, SERTAD4, EHD3, ANP32E, HAPLN1, TMEM35A, DACT3, CNOT12, SYTL2, GRAMD2B, TAGLN3, PCDH10, NREP, FAM13C, RHBDF1, APOD, RNF112, EVA1A, NPNT, STMN3, PXDC1, FAM120AOS, PAMR1, PTGR1, SOCS5, HS3ST3B1, MCL1, CUEDC1, MEDAG, DUSP5, TSLP, C11orf96, RSPO1, DERA, SYT12, CYSLTR1, MARCKSL1, E2F7, CTIF, KCNN2, ACTA2, LITAF, NEK10, TCEAL3, SGIP1, DDAH2, SPTSSB, EVA1B, CCDC85B, UNC13B, PLCG1, TRIM47, PCK2, TMEM119, CCDC112, SLC7A3, TMOD2, ATP8B2, KLF15, HS3ST1, PTCH2, AKAP13, ZNF804A, BEX3, ATP2B1, MAOA, RUNX1, DAPK1, MICU3, BCL3, BAALC, DHCR24, MYO1B, RAP2B, SLC4A11, KHDRBS3, LRRC17, APOL1, CYTH3, PTGIS, RAB12, ANXA2, BTN3A1, BPI, CPPED1, ERBIN, BMAL2, SLC16A4, TLN1, STC1, FAM20A, SQOR, SFR1, LYPD6, TCF12, SMC2, UBR4, DCBLD2, SLC26A4, PER3, ANXA10, TM4SF1, MT1F, LDHA, CCDC88A, ID4, SYNJ1, FBN2, DAAM2, SNCA, PITPNC1, ZNHIT6, DOCK4, DLG1, SCNN1A, CCBE1, PPL, ITGA5, ARL4A, STK17B, ARHGEF9, OR51E1, TGIF1, FAS, GRIK2, SNX25, TMEM200A, SULF1, ATP10A, SSB, SLC7A8, GLIS1, LXN, TAGLN, ANKMY2, BLOC1S6, ARSI, RAI14, PTPRG, SOX9, CMTM6, PDGFC, RAB3B, PGRMC1, ASS1, BCAR3, RANBP9, ADAMTS15, VDR, ACSS1, PPP3CB, FBLIM1, MT2A, PLXNA2, DNAI3, OLFML1, ADARB1, CHRNA5, RHNO1, NAV1, DUSP4, MRPS6, CALCOCO2, CAMK1D, COL14A1, AP1S2, RUSC2, COL17A1, AEBP2, DMD, DIPK1A, GNG12, ITGB8, PXDN, TCEAL4, HS1BP3, PDGFRB, MOXD1, PRPSAP1, TSC22D3, MAP4K3, MAP7, MOB1B, ITGBL1, SAP30BP, MOSPD2, DTX4, COL8A1, PTHLH, JUND, NFE2L2, CSGALNACT2, MMP2, FLNB, CAAP1, SVIL, ADCY3, GGT7, PPP3CA, TRIM68, FRMD4A, GUCY1B1, BMP2, REV3L, DEPDC1B, SCG2, KCNMB4, GNG11, HS2ST1, FBXO32, TMTC2, FMO1, MMP16, LIF, ELAPOR2, WNT2, NT5E, PID1, PYGM, CDKN2A, LPGAT1, TMEM268, PGD, SWAP70, STIM2, AOX1, MAF, LCNL1, NUDT4, HIC1, SLC39A10, KCNN4, DCHS1, HTR2B, CUL4B, CTSK, IKBIP, CAVIN3, ETFRF1, BCL2L1, PROS1, TJP2, SCD, ATP2A1, TP53I11, FLRT2, GPD2, RFLNB, RHOJ, LOXL3, MTMR11, SSX2IP, NNMT, KRT18, JAM2, HPS5, SPOCD1, TNS1, SLC16A1, NID1, GFRA1, LAMC2, NOTCH3, ADAMTS5, CDH6, DNM1, CHRM3, LSP1, AP3S1, FCHSD2, TFPI, NMT2, ACKR4, EGR1, AQP1, HEBP1, SYPL2, DDB1, MAPRE2, RARRES1, CACNB2, PLIN2, ABCC3, WNT5A, ANXA1, BDNF, LHFPL2, P4HA2, PRRX1, GLIS3, DIRAS1, ADAMTS6, IQGAP2, CLTCL1, DPYSL3, CUTC, SLC1A5, IGFBP3, NEDD9, CREB3L1, LTBP2, ZHX3, SARM1, GBP4, GALNT15, CORO2B, NFASC, TGFBI, CACNA2D1, ACAN, JCAD, PCSK1N, SERPINA3, PEAR1, MMP24, COL8A2, PPP4R4, RCC1, PLEKHA4, RAPGEF3, SERPINF1, TNIK, BAG3, C1QTNF7, GASK1B, GARRE1, SHISAL1, SEPTIN11, DUSP1, HYKK, DOP1B, AP1AR, TENT5C, RGS3, C2CD3, TAF8, CTHRC1, RAB11FIP1, FST, TLE2, FSTL3, SGK1, PLPP3, FAM241A, TMEM87B, CXCL12, KIAA1217, TSPAN3, GALNT12, ERICH5, STK38L, LDB1, GPR176, KIF5C, KCTD12, PER1, THBS2, SERPINE2, TNPO1, NHERF1, SUSD2, NFKBIZ, VCAM1, TRNP1, RHOB, ETV1, YAP1, PPP2R2B, TMSB4X, LRP11, DTWD1, KLF5, CPNE8, KCNB1, BRINP1, GFPT2, NHS, PDE7B, SSC5D, CHST15, HPD, GLUL, TMEM158, PI16, FGF5, RASL12, SH3BGRL2, ZFP36, WNT8B, TRAM1, ERRFI1, METTL9, ITGA10, RETREG1, GPRC5B, DNAJB4, NFKBIA, LRRN4CL, LRRC32, CMTR1, GPC4, TKT, RTL5, COL13A1, PLXNA4, RDH10, RNF128, PATJ, GRIA3, CARMIL1, ADAM33, MPP3, OLAH, HHIP, TMBIM4, ATP8B1, NETO2, PCDH9, ABTB2, EMCN, MEST, SLC2A12, ABCA6, NRP2, SVEP1, LYPD6B, EFTUD2, CLCA2, CLGN, TOM1L2, FZD6, HINT3, POSTN, CHAC1, RAB32, LNX2, NRXN3, BTRC, VEGFA, SOCS6, STMN2, GULP1, B3GALT2, MMP11, PITX1, HSD11B1, GALNT1, TSPAN13, PLPBP, PHLDA1, SDC1, NCKAP5, NDC80, GADD45B, YBX3, POLR2M, GMNC, ERGIC2, B4GALT6, DBP, SESTD1, AKR1C2, CD9, ANK3, ABCA1, ANGPTL7, LURAP1L, MYPN, CYP4V2, JADE1, SOCS2, RFK, ITPRIP, WNT5B, REM1, IFT140, ECM1, ANKRD27, NTM, GAS7, JCHAIN, ESM1, BACE2, OCA2, TNFRSF21, PKP2, ZNF799, TSC22D1, PIEZO2, WDFY2, ITGA2, RGMB, TNFAIP8, DDIT4L, SOX4, ACSL1, ANKRD6, HSPB1, EPHB6, WNK4, UBE2D1, URB1, JPH2, SYBU, MDK, CXADR, FDPS, MYOC, FZD4, EVC, CCND3, PDK4, NET1, HERC3, TRAPPC4, FAM124A, PERP, GOLM2, CALCOCO1, GCHFR, TMEM106A, MTHFD2L, MYCL, TOX2, HOPX, ARMC8, SVIP, EGR3, PLEKHO2, ZFPM2, RNF41, LDLR, NEFM, FOXO3, BDKRB1, SEMA3D, SEPTIN4, KCNE1, CERS6, RPS6KA2, CDH2, TXNRD1, GABRB1, PLEKHG3, HPS3, PARM1, HLX, POLR1D, FAM107A, ANGPTL4, IL6R, IER5L, KIFBP, GLIPR1, ALPK2, LMCD1, EEIG2, FRMD5, GPR153, ARHGAP22, LNP1, MICA, FZD1, JMY, HIPK2, MRAP2, CAT, TEX2, FMO3, ADAM19, CIMAP3, OMD, TRPC3, SERPINI1, GPX7, TRIM8, PYGB, AK5, RTN1, NR4A3, SLC12A8, PLS3, FKBP5, TPD52L1, STK32A, TBC1D8, ARL4D, PTK2B, RXRA, NKD1, TRMT9B, FPR1, PCLAF, TNFRSF11B, MYO10, PKIA, RBM24, SAMD3, ERFE, GREM2, VCAN, CD200, NES, CHI3L2, IGFBP4, HABP4, EDIL3, DORIP1, ADH1B, LPAR1, SELENOP, PSD4, RNF185, GPR162, PRKCA, DPP4, RCAN2, CTPS1, SNCG, EMB, FXYD5, SLC14A1, LACC1, GLS
Column: iovs-67-2-13_s003.xlsx-SuppTable3_TM2Days_HighConfDEGs-ID

Genes (822): BACE2, UCP2, SSB, WNT5B, PLIN2, JPH2, LDB1, MAPRE2, PXDN, ARL4C, RAB11FIP1, ITSN1, RFK, CACNA2D1, MOB1B, TGFBI, AOX1, SGK1, CTIF, METTL9, SVEP1, NOTCH3, MEST, RDH10, COL11A1, CNN3, BMAL2, PRRX1, CTHRC1, GFRA1, PIGH, SERPINE1, CCND1, BTRC, EXTL2, FZD1, NR3C1, TOM1L2, GORASP1, PTGR1, PCK2, KLF15, MICAL2, SLC7A3, SLC16A4, IKBIP, PLCG1, LDLR, PPL, PEAR1, KRT18, B3GALNT1, PERP, DUSP10, TMEM158, TMSB4X, DUSP1, ERFE, RHNO1, TM4SF1, TENT5C, MORF4L2, WNT2, HIC1, ZFP36, SNX25, SAP30BP, RHOB, RGS5, GALNT12, TRIM68, TAF4B, PKIA, APOL1, HOPX, GMNC, MMP24, TNS1, ASPN, LPAR1, RSPO1, DACT3, SLC2A12, KIAA1217, ARL4D, IMPA2, CIMAP3, PTCH2, GPD2, TMEM268, NFASC, KIFBP, TSLP, RARRES1, LRP11, RASL10B, TLN1, BRINP1, IGFBP3, CAT, ZNF423, NRP2, CACNB2, AEBP2, DCBLD2, ADARB1, GDF15, GPER1, PLEKHA4, NMT2, CUL4B, FRMD4A, BLOC1S6, HMCN1, VIM, MAF, UNC13B, ADK, GLS, CEP126, ATP8B2, FAM107A, PGD, LMX1B, DDAH2, SLC4A7, MT1F, SEMA3D, JCHAIN, TNFAIP8, PKIG, AHRR, FPR1, LAMC2, DORIP1, TKT, AHCYL1, JMY, PITPNC1, UBAP2, ASS1, ZNF804A, STK38L, CHI3L2, ZNF799, LTBP2, DDIT4L, DENND2B, ANOS1, STMN3, MICA, TCF12, LOXL3, CARMIL1, P4HA2, BTN3A1, ADAMTS5, PKP2, FOXO3, SYNJ1, NES, FZD4, MROH1, TRIM8, NHS, UBE2D1, DDB1, CSGALNACT2, KLHL23, PCDH10, ABCA1, LSP1, ANGPTL7, FBN2, NR2F2, TP53I11, PHLDA1, CXADR, SOCS6, TAGLN, SYBU, GAP43, RAI14, CUEDC1, SETBP1, TSPAN13, PTGIS, DCHS1, PSD4, GRIA3, ANP32E, SOX4, SVIP, LAMA4, POLR2M, GALNT1, PRPSAP1, PGRMC1, LIMK2, SLC4A11, SNCG, AP3S1, FAM124A, FZD6, SERPINH1, HSPB7, SYNE2, VDR, EDIL3, RETREG1, MIOS, AKR1C2, IFNGR2, SPOCD1, NEK10, GASK1B, RNF128, ABCA6, HS2ST1, KCNK6, TAS2R14, TBXAS1, CBS, ITPRIP, DDIT4, DLGAP5, NBPF1, KITLG, FAM241A, ADAMTS6, HDAC7, WNK4, AP1S2, FST, LURAP1L, ZCCHC24, HLX, LXN, SEMA3A, IFT140, ANKRD6, EMCN, LDHA, PDGFC, SOX9, CMTM6, THY1, CCND3, GREM2, FBXO32, GRIK2, IRF2BPL, DPP4, SERPINI1, WDFY2, B3GALT2, PITPNM2, GPR176, ZHX3, CLGN, WNT5A, BCL2L1, CDKN2A, EXOC6, ANKMY2, PI16, CD200, ALPK2, RTN1, RCC1, WBP1L, CORO2B, PTPRG, C1QTNF7, NKD1, FSTL3, KCNN4, OR51E1, MPP3, DNM1, ALDH4A1, WNT8B, FAM13C, TENT5B, LRRC32, TFPI, REM1, CYSLTR1, IER3IP1, TNS2, JADE1, ANXA1, FMO3, TSPAN3, ACSL1, UBR4, TNPO1, NATD1, GLIPR1, RGMB, CALCOCO2, ZFPM2, EVC, AHNAK2, ACSS1, KCNB1, FAS, PIEZO2, TMEM70, PLK2, SDC1, PLPP3, GAS7, GNG2, SCG2, INPP4A, PLXNA4, SLC7A8, SHISAL1, HPD, SFRP4, CPNE8, IL34, SMC2, PER1, PYGB, SDC2, SFR1, EPHB6, CTPS1, NFKBIA, GRAMD2B, BMPR2, SLC16A1, IQGAP2, SLC14A1, HABP4, TNIK, VCAM1, YEATS2, KLF5, BPI, RGS3, ADCY3, SMIM14, HS3ST3B1, BAG3, NEDD9, TMEM178A, IRAK1, UGP2, ANXA2, ETFRF1, LUM, SESTD1, PYGL, NID1, TMPO, GGT5, TRMT9B, DTWD1, NAMPT, PCSK1N, HSD11B1, ARHGAP6, FAM120AOS, MYCL, NFE2L1, PRKCA, TMEM35A, SRPX2, LRRN4CL, MEF2A, DPYSL3, COL14A1, NFKBIZ, DIPK1A, RAP2B, DLG1, VCAN, RHBDF1, CHEK2, ITGB8, SAMD3, SSC5D, ETV1, RNF144A, ELOVL2, GNG12, TLE2, ITGA2, STC1, CLTCL1, DTX4, NR4A3, C11orf96, SOCS5, PPME1, KIF4A, NEFM, GABRB1, MMP16, MRPS6, GPRC5B, NET1, SLIT2, TXNRD1, MAP7, ABHD3, PLEKHO2, SERTAD4, TAGLN3, MYO10, OLAH, ATP8B1, SH3BGRL2, STK17B, ELOVL6, COL12A1, RASL12, MMP11, PDE1A, GULP1, KCTD12, SERPINE2, RUSC2, BDKRB1, ELAPOR2, IL17RD, EGR1, DOP1B, RAB32, KCNE1, CPPED1, URB1, HIPK2, MCL1, DAPK1, FXYD5, RNF185, HINT3, CNOT12, POU2F2, MOSPD2, BMP2, TPD52L1, SLC26A4, IP6K3, HPS3, SOCS2, TRIM47, SCN9A, UBA6, PLS3, SYPL2, GNG11, MARCKSL1, DNAJB4, MAP4K3, LITAF, EVA1B, ACKR4, MEDAG, MTMR11, MTHFD2L, CHRM3, CAMK1D, TRAM1, VEGFA, CELF2, ANXA10, PTHLH, CDH2, TJP2, MMP2, SLC39A10, ALX4, HERC3, BZW2, ANGPTL4, GPR153, TCEAL3, KCNN2, STIM2, SNCA, SEC14L2, NRXN3, KCNK3, DERA, ZHX1, ITGA10, DIRAS1, CCDC85B, PLEKHO1, MAST2, APOD, SLC22A23, HHIP, GLIS3, HEG1, FCHSD2, ATP10A, DHCR24, PARM1, MCHR1, GLUL, FBLIM1, OLFML1, GUCY1B1, MFAP4, PGM2L1, TNFRSF11B, MYO1B, GPX7, MAOA, RXRA, NPR3, PROS1, ABCC3, PDE7B, EMB, HSPA1A, PRSS35, SINHCAF, DOCK4, LNX2, ARL6IP1, TCEAL4, PER3, DRC3, CDIN1, ACAN, LHFPL2, TSC22D3, C1orf21, NCKAP5, ADAMTSL4, TRAPPC4, SVIL, FLNB, WWTR1, TNFRSF21, FAM20A, RTL5, HS1BP3, ANKRD27, SULF1, ACLY, MFSD2A, LYPD6B, OCA2, FOXC1, ADAM19, ENTPD6, LIF, NT5E, CYP4V2, PIK3R3, BEX3, ARSI, ARMC8, CLCA2, POLR1D, EVA1A, GLRX, CCBE1, GALNT5, RFLNB, SLC12A8, GPR162, MEF2C, PPP3R1, SYT12, CREB3L1, RAPGEF3, PLEKHG3, COL8A2, CAP2, HSPB1, ARL4A, SLC1A5, PRPS1, PDE5A, PATJ, RUNX1, SLC44A1, MET, ITPK1, SNX21, ARHGAP20, IGFBP4, AP1AR, PDK4, ERGIC2, PLXNA2, TMEM200A, TEX2, SGIP1, B4GALT6, PLPBP, AKAP13, TRNP1, AK5, DBP, CSGALNACT1, F3, ARL1, HEBP1, PDGFRB, DNAI3, ARHGAP22, BCAR3, LMOD1, EXPH5, GLIS1, ARHGAP42, THBS2, ITGA5, E2F7, NPNT, NREP, C2CD3, CYTH3, CRISPLD2, FMO1, TMEM130, TMEM229B, DMD, AKR1C3, CHRNA5, FKBP5, ZNHIT6, PPP3CA, TMEM87B, ADAM33, SSX2IP, RANBP9, PYGM, CMTR1, MYPN, PLCB4, KIF5C, GADD45B, GGT7, PLCE1, DAAM2, LPGAT1, TGIF1, CERS6, BAALC, PDZRN4, ALCAM, SARM1, LCNL1, CNTN1, LRRC17, TMBIM4, TAF8, LYPD6, CCDC88A, TMEM119, TWSG1, OMD, KHDRBS3, TSC22D1, LMCD1, CHST15, PCDH9, RAB12, SWAP70, MYOC, SUSD2, HAPLN1, KLF9, YAP1, GBP4, INPP5A, YBX3, SPTSSB, RNF41, ACTA2, PPP4R4, SYTL2, CAVIN3, ERRFI1, GPC4, RAB3B, FDPS, MOXD1, FRMD5, EEIG2, AQP1, PITX1, PCLAF, PPP2R2B, PTMS, SCNN1A, SEMA3B, ERICH5, CKB, FRAS1, NAV1, ETNPPL, MRAP2, SQOR, BCL3, DUSP5, MICU3, RAPGEF1, NUDT4, EHD3, DUSP4, HS3ST1, CHAC1, SAMD5, MAP1B, ADAMTS15, RNF112, COL17A1, ABTB2, PDPR, NHERF1, HPS5, ITGBL1, STC2, FILIP1L, SCD, POSTN, RNF152, RPS6KA2, ATP2A1, REV3L, LRIG3, PXDC1, HHAT, NFE2L2, CCDC112, PPP3CB, NDC80, SLC12A2, MYRIP, PTK2B, CALCOCO1, ADH1B, IER5L, JUND, SPATA13, NNMT, CFH, CMTM3, COL13A1, COL8A1, GCHFR, SERPINA3, ATP2B1, EFTUD2, PAMR1, OGN, MCAM, SELENOP, GARRE1, CUTC, CAAP1, MBOAT2, DEPDC1B, ESM1, FGF5, FLRT2, HYKK, CPED1, CXCL12, STMN2, NBPF10, LNP1, NTM, RBM24, HTR2B, ARHGEF9, KLF13, GFPT2, ID4, CDH6, MDK, MACF1, CD9, SERPINF1, TOX2, DOK6, CTSK, GOLM1, RIN2, RCAN2, STK32A, TMEM106A, KCNMB4, GOLM2, PIK3R1, ECM1, CAB39, ANK3, EGR3, IL6R, AFAP1L1, TMTC2, NETO2, CIT, ERBIN, JAM2, TMOD2, TRPC3, PID1, LACC1, GALNT15, RHOJ, BDNF, MXI1, MXRA5, TBC1D8, JCAD, MT2A, BGN, ITGB4
Column: iovs-67-2-13_s003.xlsx-SuppTable3_TM2Days_HighConfDEGs-symbol

Genes (1957): NEGR1, USP33, STIM1, UNC5B, KIF18B, FSTL1, FABP4, KLHL29, SSH1, PLAAT3, TTC3, KIAA1755, SLC43A2, STOM, PAPSS2, OGFRL1, FZD7, XAF1, LPCAT3, F2RL2, ARMCX2, SQOR, RALGPS2, MGST2, SLC7A5, ADAMTSL1, SHMT2, ZNF668, CNST, ERO1A, GUCY1A2, HRH1, RAB20, ADH4, SPARCL1, SLIT3, PISD, ALDH4A1, MSI2, SLC7A6, MT1M, DTX3L, H1-0, ATP6V0E1, CPM, ACSS2, LRP5, TMEM184C, BHLHE40, PTGS2, GPRASP2, ITGA10, ZNF536, NUDCD2, TTF2, PPP1R12B, WDFY2, SRGAP3, EGFL6, METRN, RBBP7, SULT1B1, PTK2B, CLCA2, NOP56, FAIM2, NAMPT, PSAT1, DDIT3, PKP4, EML5, MMP1, GREM2, FOXO1, FAAP100, AGT, MATN3, ENPP2, GTPBP2, PPM1F, SYT12, UTP23, ARHGEF3, KLHL5, TM2D2, SS18L2, MCL1, DUSP6, ZNF512B, SLITRK1, YIF1B, PHLDB2, AKR1B10, TMEM45A, B4GALNT4, SNX9, ABHD5, ITGA3, MAT2A, NAV2, CCNE2, NDUFAF3, PACS1, TSC22D3, SERAC1, MN1, PRICKLE1, CAND2, SAP30, LONP1, DLG3, ENG, COL22A1, FAM110B, TRNP1, CAV2, ESCO2, DNAJB4, GPN3, CILP, FGD4, HSPB7, TMEM131L, RBL2, SOCS5, UBASH3B, KDSR, CYS1, GSTT2, CLIP2, KRT19, LRRN4CL, COX11, CYCS, LIPA, CNTN1, PLEKHG5, ITGA11, GPRC5B, G3BP1, ABCC3, KCNK15, MYPN, PTCH2, PRX, BDKRB1, NABP1, VCAN, C1QTNF1, ADAMTS2, SH2D4A, SLC41A2, THAP7, TPBG, ARL4A, LMNA, EXT1, CDC14B, ADAMTS12, NPTX1, EBF1, RASGRP1, PCDH7, RASL11B, SLC1A3, PRSS35, LGALS3BP, MPLKIP, CACNB2, BTN3A3, SPCS3, TXNDC15, PXDC1, TRIM45, SH3BP5, MIS18BP1, SRM, FBLN5, PCDH9, TMEM26, SLC17A5, NFE2L2, RTN2, EYA1, GBE1, ASS1, SPATS2L, UAP1, MAT2B, MTERF3, IER2, TRIP10, CDC6, RHOBTB2, PLEKHA2, TPX2, NYNRIN, LDHA, CHAC2, FMNL2, APOL2, MPHOSPH6, MELK, PRKAR2B, AK4, KLF6, SCUBE3, CEMIP, VTN, PIK3C2A, IL16, MYBL2, EHMT2, PDE3A, SELENOP, TRAFD1, NCAPG, CHPF, NRSN2, TMEM164, THBS2, PENK, TP53, TXNRD1, TGFB3, NNMT, STRAP, CXCL6, CYB5A, MAP1A, HCFC1R1, PID1, SPATA18, BGN, PARP9, CFH, MAMSTR, HMGB2, MKNK2, PPP1R3C, STEAP3, SEPTIN5, ALG2, STC1, GUCY1B1, AKR1C2, IRF2BPL, GRIA1, HSPB1, NCOR2, ARPC1B, SCAP, ZNF667, CYP24A1, MEX3B, ADCY3, PDCD1LG2, B4GALT1, SLC14A1, FHDC1, SETMAR, ID4, PRKG1, C1GALT1, MAD2L1, MOV10, KIF23, PODN, BMPR1B, SLC25A23, MRC2, SYNGR2, IL7R, P3H2, TUT7, NDC1, CFLAR, ALDH2, CHI3L2, MAOA, ARHGAP26, TMEM86A, LMO4, GSDMD, ATF4, CD55, SEPTIN4, DACT1, CES2, ADAM12, SLC19A2, ADAMTS14, TRANK1, ANKRD1, SOX4, SRI, KLF9, PRSS12, HECW2, RAB40A, KIFC1, NADK, PLCB4, JAM2, SAMD5, PGK1, GALNT14, SERTAD4, NTM, LGALS1, CFI, CRACD, ICAM1, FBXO32, TEF, NTRK2, BAMBI, CUTC, KLF15, ETS1, EYA2, ATP8B1, OSBPL3, WASF3, SMO, LNX1, SEMA6A, PLIN2, PLAT, UGP2, STK24, MBNL2, TANK, ADAMTSL3, SDC1, SMPDL3A, IGFBP4, TMEM150A, EZR, PACSIN3, STOX1, GMFB, PRDX3, TACC1, LSAMP, ARL4C, ZHX3, DIMT1, EDNRA, KIT, AEBP1, MX2, FADS2, CKS2, CARMIL1, ADARB1, SMAD6, ATP1B3, HECTD3, RCL1, SLC26A11, SGCB, RMDN2, CCDC85C, GPRC5A, ADI1, TCF3, AMMECR1, FRMD6, CTHRC1, GATA6, TRERF1, SNX30, NKD1, RASA1, GALNT16, SESN1, TSHZ1, TCEA1, CIBAR1, PER2, RSPO3, ENTPD1, LOXL2, NEK11, NIBAN1, STARD7, ABCA2, JADE2, CXCL8, EPS8, PYGB, ZFP64, NOTCH3, TTC28, RHOBTB1, IARS1, CBLB, ACSL4, SMAD1, ABI3BP, ATP6V0E2, CHEK2, SIGLEC15, GATA2, ARHGAP42, DMGDH, CPAP, SEMA3B, HMGN3, DUSP1, TENM3, KLF13, ERVMER34-1, PPP1CB, ANKRD29, ANXA6, CLCN4, ZC3H12C, BTBD19, IL17RB, TAPBP, PLPP1, TNIP1, SPECC1, ZMYM3, DARS2, STK3, MARK1, WDR77, SLC38A1, TNFSF13B, C14orf132, RAN, AKR1C1, HSPG2, PLXNA1, TRPC6, CPXM1, EML4, CPE, ZBTB1, CPPED1, SLC2A4RG, PGF, PAQR3, PCSK9, ST3GAL2, CHST15, CAVIN2, PIK3R3, NR2F1, CD34, PDP1, DDI2, KANK1, RPL22L1, TFEC, VSIG10, MGP, PRDX1, WBP1L, LHFPL2, MCM4, SH3PXD2B, HEBP2, ABCA9, PCK2, CLEC2B, CAT, MET, COPS8, PTX3, MYLK, SYNGAP1, MAPK14, KNL1, RFLNB, GREM1, TMEM106C, NFE2, PIK3C2B, SYNE3, PPM1B, SAMD9L, PSIP1, TOGARAM2, FOS, RRP9, PFKFB3, FIBIN, TALDO1, GPRASP1, SEMA3D, IL11RA, IGSF10, DENND6A, ACSS1, PTGER2, B4GALNT3, CDH10, LRP3, ARLN, UBIAD1, CLIC2, ACACB, CCDC9B, INHBE, CDH11, DEPP1, ZNF395, TFAP2A, TPM4, CDCP1, BICD1, PCDHGC3, FOXO3, EGR2, PLCXD3, SLC1A2, MGRN1, KNSTRN, NEK2, SULF1, TMEM130, ECHDC1, OSBPL10, SEC61A1, ATP8B4, CNIH4, LSP1, FNBP1L, CRISPLD2, LHFPL6, ALPK1, WNT2, SHCBP1, GBP4, CSPG4, ANPEP, CLSTN3, CYBRD1, PLXNC1, ADCY9, COL8A1, PDE7B, TIPE3, DAAM1, PNPLA8, HAUS6, FAM168A, PTTG1, CTSL, GUCY1A1, FLNB, SYNE2, ADAMTSL4, ARL6IP5, SEMA5A, GDF15, EEIG1, NUDT4, KCNC4, FHAD1, COL6A6, CEP170B, TRIB3, SEMA3A, PPP2R5A, TFPI, BDKRB2, HGF, ABCA7, EDA2R, ANTXR1, COL15A1, CHRDL1, HSPA6, STRADB, FSTL3, DPYD, HMGB1, FRMD4A, ITIH5, CP, LMX1B, OTOGL, SEL1L3, ZBTB12, ITGBL1, PIK3R1, CELSR2, TM7SF2, ATF5, RAP1A, LDLR, EVA1A, DNMBP, CDH20, TSLP, DKK1, SCARA5, SMARCD3, GABARAPL1, INHBA, PHACTR2, STAT5A, ADRA1B, RASSF9, EPDR1, EPHB6, ADGRG2, CENPU, PRRG1, CHCHD7, GALNT12, UGCG, DUSP5, CCNB1, PFN2, PIMREG, USP11, DDAH1, KIAA1217, GCHFR, KCNH5, HSBP1, THSD4, PON2, MOB1A, C17orf107, TBX18, CNTNAP1, CTIF, APOB, UQCRC1, APPL2, B3GALT2, DTX4, PAWR, DMD, PSD4, PPA1, SLC7A2, SLC9A7, MYC, FAT1, EDEM3, IRAK3, POSTN, MEST, PLA2G2A, PTH1R, MACF1, TANC2, ZFYVE26, RAI2, YWHAH, HNMT, CDK1, AR, CENPF, CSGALNACT1, PAG1, GPX3, CRLS1, C4A, TRIM35, MRPL49, BMAL1, F10, AFF3, UHMK1, SSBP3, SESN2, PLXDC2, ROR1, OSBPL5, CYP39A1, MTRF1L, CDK15, DSEL, ADM2, CABCOCO1, ST3GAL5, GLA, MTOR, IFT122, CDYL2, AHNAK2, CACFD1, MDFIC, PPIP5K1, EDN1, PTGS1, SAMD3, HMCN1, NR3C1, GAP43, KIF11, SIPA1L2, TMTC1, ACTA2, LAMB3, CD44, CMKLR2, SDK1, EPS8L2, OLFML2B, SMOC2, IFI44L, TENT5B, ROGDI, CTPS1, PRDX6, AFAP1L1, ANK2, MAPRE3, ARSK, ZNF496, SDCBP, DHRS3, SLIT2, HSPA9, METRNL, AJUBA, PHLDA3, BCAP31, DCLK2, ARHGAP20, KANSL1L, PSG5, IRS1, ADH1B, TNFAIP2, SSTR1, IQSEC1, GLIS2, RARG, DCHS1, ETV1, MAP2K6, SUSD2, PDGFRA, ECE1, CDC20, GAB2, PRKD1, MARS1, ZNF438, CA12, LAMA5, TMTC2, NAP1L1, ENO1, GYS1, CAVIN3, HLX, SREBF2, PIEZO2, NUF2, TMEM106A, KY, NEXN, TMEM165, SYNPO, SOAT1, CHD9, FZD6, HIGD1A, EXOC7, OLFML3, CLDN11, GPD1L, STK17B, PHF1, CHLSN, ITGA6, NDC80, GBP2, NCAM2, TNS3, TNFSF11, BCL6, KBTBD11, IRF1, PSG1, UBE2V2, PHLDB3, MXRA5, RTL10, HIF1A, ZFP36L2, ABHD8, F2RL1, SLPI, NQO1, TNFSF10, DERA, PELI2, CERT1, TGFBI, BBS10, HPSE, SH3D19, SFPQ, KIF4A, CDK14, JCAD, SCPEP1, DHCR24, STEAP1B, PRODH, ADGRB2, LGMN, SLC44A2, ABCA1, HDAC9, SERPINH1, JUNB, CENPE, NSD2, SLC9A9, ACLY, SCCPDH, LCORL, YARS1, MAMDC2, PTPRF, EEIG2, RNF207, ARHGEF26, PRPSAP1, FKBP9, PER1, TNFRSF19, KCNG1, PRKAA1, FRAS1, CCDC68, PDK4, DPT, TLR4, RPP40, PNP, FZD4, PTGR1, MYO1D, TARS1, CREG1, NRCAM, HSD17B4, RWDD4, GASK1B, PRELP, CCND3, SIGMAR1, PRKG2, SPEG, LRP1, CHN1, KCNJ8, PDLIM7, SYTL4, SLC9A8, ADAMTS15, PLA2G5, PPP1R26, IGF2BP3, TMEM50A, ANGPTL4, CD96, RIMS4, TSPAN2, AGRN, CCT8, PHOSPHO2, MRPL24, PLA2G4A, PKNOX2, SLC35F2, CXXC5, LRRC32, ELAPOR2, LAMTOR5, GSN, MMP11, CD82, NEDD9, CDKN1C, NRG1, PLXNA2, SEMA6D, ASB5, AKNA, GRAMD2B, CREB3L1, FCRLA, SH3RF2, REPS2, DGKI, TPD52L1, RCN2, IL1R1, CHDH, ZNF827, ISM1, CDC42SE2, DCUN1D3, CRYL1, TSPAN5, AASS, ATP10A, PDGFD, JDP2, RHOU, TRIM38, VCL, PTPN13, SLC38A2, MARCHF10, KRT8, RANBP3L, HMGA1, UBE2H, SLC26A6, ADAM19, EVA1C, CNOT8, HLF, IGDCC4, KRT16, DIAPH2, STXBP4, SERPING1, NISCH, TMOD2, MSC, FLRT3, NIT2, SLC39A8, ERG, TMOD1, TM4SF1, MTMR11, SGIP1, CLDN7, CDO1, ANXA2, SF3A2, ACER3, DHRS1, DRAM1, COL7A1, TCF12, SLC6A9, TFEB, CCDC92, TACC2, ELOVL6, PRKAG2, ARHGAP31, ITGA4, ABCA10, CARS1, EPB41, SCN9A, ELOVL3, ENDOD1, TET3, CACNA1G, ERGIC1, TP53BP1, LIF, RNF187, KCNE1, SEC22C, HACD2, PKIG, SMARCD2, PDZRN3, SEC14L2, APOD, EXOSC6, GALNT5, LIMA1, SSC5D, ITGA7, SLC1A1, TPCN1, LITAF, HSD11B1, MMP19, ATP5MC1, DNAJC6, ZBED3, MEGF6, SRGN, C9orf72, MX1, PPP4R4, ARID5A, EDIL3, STARD4, NAALADL2, FHOD3, BLTP3A, C1orf198, KLHDC8B, GRAMD1C, LARP4, PTPN18, RGS4, SMURF2, RAB9A, RFX2, WNT2B, ZCCHC14, CLIP1, C15orf62, PMEPA1, OMD, APLP1, SNAI2, CEP55, TSPYL2, SALL1, PRUNE2, XPOT, TCTN3, LRRN3, CRYAB, PLCL1, MAST4, KIF20A, SEL1L, ACKR3, GK5, TCF7L1, IL1RAP, PIK3CA, CCN1, KIF14, RTL5, PTPRB, GPR153, FMO3, ENO2, KITLG, ENOX1, FAM171A1, FAP, RBP1, LEPR, RRAS2, GPX4, ANKRD11, NLGN2, SLC7A1, LRRN2, COLEC12, IGFBP6, RHBDD2, HPS5, MCOLN1, MTCL1, RGL1, SLC25A27, GNPNAT1, EXOC6, YIPF2, TMEM64, COLGALT2, F3, TENM4, ADGRA2, JAK2, P3H3, PREX1, NLRP1, WARS1, SDC3, ANG, FMO5, PCSK6, CES1, DEGS1, STK11, CIRBP, ZBTB22, PALLD, FER1L6, BUB1B, NHS, AKAP12, IGFBP2, LRRC2, AP1S2, COL4A1, CRABP2, DAB2IP, FHL2, OLAH, CYFIP2, MDK, TNXB, ITSN1, RAB3B, RAB30, ENPP1, TOM1L1, CAV1, CRYBG1, SSB, THRB, FKBP5, C4B, AP3M2, GDF5, DEPTOR, RAB11FIP1, NDRG1, SUN2, ALG5, PCSK5, FBN2, MIGA1, ELL2, SELENOM, DBP, KCNIP4, SLC4A4, CCPG1, TXN, ANK1, P4HA2, KRT18, THBS3, HERPUD1, SH3RF3, TSPAN11, MYOC, TNFRSF21, ZMIZ2, SORBS1, FMO2, EDEM2, JPH2, MYEF2, SH3BGRL3, TMEM132A, CPA4, LRSAM1, TNFRSF10C, KDM6B, STEAP4, MFSD2A, AHRR, EPHX1, GPSM2, TINAGL1, C1orf21, CNN1, ZBTB16, THBD, MFAP2, CSTF2T, ETHE1, DPP4, LAMA2, HERC3, ADAM9, MINK1, MAP2, ARRDC2, APCDD1, FLVCR2, CMTM6, DPP3, TCEAL4, CDKN2B, TULP4, SAMD12, NCAPG2, CSRP2, TRIM69, DHX15, GNG11, NUSAP1, TMT1A, ANO10, GRIP2, AFAP1, BLM, RPS6KA2, PTGIS, FAM167A, C1QTNF7, PLCL2, ULK1, GPC6, SMAP2, GFPT2, MAP3K7CL, SFRP4, MCTP1, STXBP6, UBE2E2, ASNS, DYRK1B, BNC2, S100A4, NFYB, GNPTAB, LDB2, LMOD1, MID1, HIC1, SGCG, CTSB, MT1E, HIVEP2, SLC7A8, DIO2, GLCCI1, FAM13C, OLFM2, ABHD3, USP53, DNM1, SPIN1, ATXN1, LTV1, RACGAP1, ITPR1, CLIC6, PLOD2, BRCA1, TMEM192, CST3, CCDC102B, PXK, PRKCE, SARS1, SLC7A14, CCBE1, PREP, CDC42EP2, EPRS1, PDE1C, ROBO1, EBPL, VLDLR, TUBE1, ELOVL5, CCNA2, NRP2, TMEM200A, SLC12A8, SMIM43, ANO1, MAN1C1, TEX2, ELF1, NFKBIA, PLAU, RBBP8, PTPA, WNT5B, AKR1C3, PPARGC1A, MBD6, TRIM14, GM2A, CREB5, PIP, TNIK, RELB, LUM, CD200, PI16, HSD17B11, PCDH19, ABCA8, GBP3, THOC2, FLNC, PGD, SAT1, PABPC4L, KCNE4, BCL3, ATP1B1, FARP1, EMP1, PLK3, MTHFD1L, ZHX2, DDX21, HIPK2, PLA2G4C, MEGF8, PCGF5, AMIGO2, BTG1, NID1, IL6R, NOP16, PRR5L, TM2D1, ANGPT1, TMEM123, DRC11, RARRES1, INTS6, FOLR3, NEK10, HIP1, LYPD1, CHAC1, ITGB4, FPR1, SIX1, CDCA8, CASP1, TJP2, VOPP1, KLHDC7B, ST6GALNAC5, VIM, NR4A3, STON1, TP63, THY1, JMY, FAXDC2, BRIX1, GTPBP4, RIN3, CEBPG, MBP, CCDC13, NCOA3, ITGA8, GADD45B, AOX1, IRS2, DIXDC1, FZD2, RGCC, TRIM8, RHOJ, EVC, PALMD, VSIR, SLC31A2, CADM1, ADAMTS10, PCDHGA10, NFKBIL1, ARHGDIB, LMCD1, FRY, ANGPTL2, DOCK11, VASN, PALS2, FTSJ3, TMX1, MAN1B1, FRMD5, MTERF2, IMPA2, SPTSSA, BCL2L1, MEGF9, FST, PDPN, CNNM2, MFGE8, SMOC1, CAP2, DBNL, COBLL1, ID1, DDIT4, WDR19, SSBP4, KAZN, MDGA1, GALNT15, CKAP2L, TRO, STEAP1, PLEKHG4, LMO3, VSTM4, RUNX1, IGF2BP2, OGN, DAG1, NBPF1, SMG6, TMEM217, ROCK1, TMEM65, OCA2, CALCOCO2, JAG1, PTGFRN, ATP9A, CHST2, CDH4, NFXL1, ZEB1, FABP3, EMP2, PRMT2, MTMR10, RBL1, CIT, TBC1D4, DDAH2, MITF, PHC2, ABAT, ADRA1D, VEGFA, PDE5A, PTPN11, NFIA, CDKN1A, ABCC2, RASGRP3, ALDH1A3, ERRFI1, SPTLC2, EIF4EBP2, STC2, EMX2, MORF4L2, EIF1, EMC10, RGS3, SRPX, FAM107B, DOCK1, CCDC69, NCAPH, PPM1K, GPR137B, ITPKB, FILIP1L, NEDD4, SLC8A1, GPM6B, SLC7A7, NIPSNAP1, ADGRD1, IVNS1ABP, ADA2, RASSF2, IL4R, UBE2E1, PRC1, GLRX, PLAAT4, GLMN, MMP15, FAM107A, ATXN2L, MMP16, CTBP1, PCNX2, GGT5, PPM1E, SGO2, SLC22A3, MACROD2, SYT7, CA13, SVEP1, SLC25A32, DUSP10, SHC3, SLC2A10, CDKL1, NCKAP5, BNIP3, ABCF2, RAP2B, SPRYD7, MLPH, STEAP2, KCTD3, PER3, RASD1, TLE3, DRD1, RTN3, GLUL, IFNGR1, FOXP1, DCN, HHIP, ADCY4, KIF13A, ADAMTS1, NDFIP1, PBK, EHBP1, MYH9, NFIX, COL24A1, GPD2, PNRC2, PSD3, SEMA6C, HSD3B7, PSRC1, MT1X, GLDN, NPL, ITGA5, SECTM1, MAPRE2, RAP2A, ADAMTS6, SBF1, LEPROT, SYNJ2, KCNN4, PIDD1, RGS7, BBC3, FLRT2, MFAP5, DDIT4L, ALDH6A1, PTEN, DTNA, TOP2A, CORIN, TCEAL3, GSR, RCAN2, CLSTN2, FOLR1, PAMR1, HINT3, TCEA3, ARHGEF2, SLC40A1, WNT5A, DAGLA, KCNK6, TNRC18, TSHZ2, LPAR6, DPYSL3, TMT1B, IGF2, LTBP1, SERPINE1, KCNT2, NR1D2, SETD1A, EOGT, GEM, TMEM35A, SAA1, ENPP5, DOK5, MID1IP1, APBB2, ANGPTL1, RTKN2, C6, ROCK2, COL1A1, B3GALNT1, QPRT, CDH13, EHBP1L1, UBL4B, GGH, ECHDC2, TIPARP, SULF2, PYCR1, CDCA2, IL34, APOL1, PLAGL1, EXOSC10, NXPH4, SCD, ABCA6, RDH10, COTL1, CMBL, PITPNC1, BIRC5, TFPI2, IL32, ZNF106, QSOX1, SPART, TCEAL1, USP46, IGFBP3, SORCS2, UCHL1, CEP126, IL33, C10orf105, LRRC15, CPZ, BNIP3L, EGR3, GARS1, COL6A2, HSPA4L, PEAR1, FMNL1, HACD1, EPHA2, ANKRD28, MAF, LPIN3, HNRNPAB, ADORA1, ZNF219, MMD, SLC4A7, EMC3, UTP3, GFRA1, RHOBTB3, IL17RD, LBH, EMILIN1, PRRG3, ANKMY2, COL13A1, ALDH1L2, ABCB4, MAZ, PHACTR1, LYST, EPB41L2, EGLN3, ARL10, PDIA6, CBR4, TGFBR3, ISYNA1, NTN1, NUPR1, TRAK1, CCDC80, CMKLR1, CITED2, FOXN2, UBE2D4, SLC7A11, TIMP3, PRSS23, ALCAM, QRICH2, HES1, SLC16A12, DLGAP5, C7, PGPEP1, SOCS3, MAP4K3, DBN1, ATOH8, CCN4, STS, FUCA2, MGST1, DSTN, LDLRAD3, CHST7, CERS2, FDXR, COXFA4L2, SORBS2, RIPOR3, TNFRSF11B, IER3, PLEKHA4, RALY, OTULINL, ABCC1, GRIA3, CDH6, ETS2, INHBB, APLN, MTSS1, SOX9, SLC44A1, LRP8, RIMS3, CENPK, PAPPA2, WIPF1, KCNIP3, ADRA2A, LACC1, C1QTNF2, RAB11FIP2, ARAP1, EPHB3, ARHGAP17, LAMB2, KCTD7, LTBP4, ROR2, DHTKD1, MMP2, NUDT16, RAB8B, ZNF365, PLPP5, KCTD16, SLC12A2, VAT1, GLG1, CCDC148, ABCA3, NMT2, CXCL1, RAI1, C3, NTNG1, CSDC2, EMC7, PLPP3, TCEAL9, ADIRF, TNFSF18, ANGPTL5, MOB3B, CORO6, SLC36A4, PKP2, CELF2, PLEKHH2, HIF3A, TBXAS1, RGS22, CORO2B, VIT, FANCI, APOL3, RRM2, DEPDC1, KCTD9, ANKH, SERPINE2, ANGPTL7, BOK, ARSI, SOCS2, MARCKSL1, PCED1B, ZFAND3, OBSCN, JUN, NFIL3, MKI67, AMOTL1, MYH10, AIG1, PKD1, MMP7, WIPI1, FRYL, NPTXR, HIPK3, AARS1, TNFAIP3, NDUFS5, COL14A1, ING2, GPR37, MT2A, RGMB, ZMAT1, RHOB, LRRC17, GALNT10, RC3H2, RFNG, SYNPO2, ADAMTS8, TMEM98, PCOLCE, ELOVL2, NREP, SSH2, NGF, ARSL, IRAK1, GCNT1, SLC1A4, TGFBR1, GLCE, RAB6B, RAMP2, ANLN, PTPRK, CCDC71L, MACIR, WASHC4, ROBO3, GAS7, CD302, PMP22, RIN1, PPP5C, SCRN2, NAV3, LIPH, PLTP, CCN5, A4GALT, PHGDH, CPXM2, SEZ6L, PRG4, FAM20A, UROD, TSHZ3, CARD10, ME3, POU6F1, LPAR1, PKIA, FRRS1L, LARP6, TRAK2, NTRK3, GXYLT2, ELN, ARHGAP11A, SACK1D, PIK3IP1, GPER1, REV3L, CIC, POU2F2, CHEK1, LEP, TRAM2, XYLT1, SRPX2, CNKSR2, SAMHD1, DCAF13, TMEM245, PLXDC1, OSR2, SLC16A4, TRPM3, ALDH1L1, BDNF, TCIM, LYNX1, ZFP36, S1PR3, RARRES2, HLA-B, PCYOX1, SHMT1, CBFA2T2, ARHGAP28, PLD1, HMMR, LGR4, NOP2, KIF20B, RELN, ZBTB18, CCN3, FNDC3A, CXCL12, CACNB4, MYADM, HMGA2, PTCH1, STMN3, CARD6, STK32B, CFB, RCBTB2, LTN1, TENT5C, GRIN2A, FBXO30, AKIRIN1, HS6ST1, CTSC, PTK7, JPT1, RALA, AMOT, SOX13, TGFBR2, HLA-E, TP53I11, SLC39A10, UACA, EFHD1, NLN, SHISAL1, IL6, MAP3K8, BTN3A1, PCBD1, MAN1A1, NHSL2, SGSM2, PPP1R12A, CACNA1C, SERINC1, UBR3, GXYLT1, MRPS6, JADE1, SCN2A, GARRE1, SLC35D1, CDC37L1, SALL2, SLC35F5, PDLIM5, HUNK, BCAM, MCM10, ACSL1, OXTR, RASL11A, SPATA6, DISP3, BEX3, ALPK2, CAVIN4, LRIG1, ARMCX6, BMP2, CEBPD, ARMC8
Column: iovs-67-2-13_s003.xlsx-SuppTable6_SC2Days_HighConfDEGs-ID

Paper: PMC12882097 (part 1 of 3)
